Paper: PMC12429440
Gene lists read by software from the paper's tables and supplementary files (Rummagene). Names were converted to human gene symbols, whatever the organism studied; row order is not kept.

Column: ijms-26-08665.nxml-Table_1-Target_Gene
Genes (7): CDH1, GAPDH, MMP14, MMP2, MMP9, SNAI2, VIM
